Paper: PMC9341285
Source: Rummagene, which extracts columns of genes from supplementary tables. Genes are given as human symbols even where the study used another organism, and not in the table's order.

Column: DataSheet_1.xlsx-Table_S1-Unnamed_1
Caption: and significantly higher levels of 46 genes compared to BM-MSCs ( Figure 1A ; **Table S1**)  Click here for additional data file
Genes (72): BCHE HSPB8 RBP1 FLNC AMPD3 HOXA11 TNIK DSG2 SYT1 ST3GAL6 COL4A5 EPB41L3 TXNRD1 COBLL1 PTGS2 IL1A ST6GALNAC5 CELF2 TBX2 NFE2L3 F3 HOXD10 PLA2G4A MATN2 TRIL RPP25 LIF ACTG2 PEG10 CXCL12 NBEA SUPT3H SLC7A11 GABBR2 ITGA2 GATA6 SLC7A5 FLT1 SEL1L3 NTF3 ICAM4 DNMBP PTGFR ALDH1A1 HHEX KRT8 ANXA3 KCNE4 DAPK1 NIBAN1 VLDLR SNCA CCNA1 GULP1 TEK KRT18 HMGA2 TFPI2 RGS4 ADGRG6 INHBE FBLN2 PDGFRL C3orf52 FABP4 CD200 IL1B RTN1 TRPA1 MBP DSC3 HOPX

Column: DataSheet_1.xlsx-Table_S1-Unnamed_7
Caption: and significantly higher levels of 46 genes compared to BM-MSCs ( Figure 1A ; **Table S1**)  Click here for additional data file
Genes (93): CHST15 ZNF415 GPM6B ENPP2 ITGA7 POSTN SLC26A4 EMP1 CACNA2D3 SDC1 ALX1 MYO1B COL8A1 EN1 CRISPLD2 HOXB6 OAS2 BAALC DOCK10 COL21A1 COL10A1 SLC1A3 AIM2 SERINC5 SLC31A2 NABP1 AKR1C3 PLAAT4 MACIR SDC2 DNAJC6 IVNS1ABP MACROH2A2 CLMN SIX2 AOPEP GLDC SUSD5 STEAP1B CADM3 CPS1 FOXC1 CHST11 IFI44L SLCO3A1 APOD STEAP1 NPTX2 QKI SGCD SIX1 NRG1 PTPRM AOX1 KCNK2 CTSK SATB2 MMP13 FOXD1 PDE4B ITGBL1 MEOX2 ADA KCNN4 MAFB LAMA4 PCSK5 B3GALT2 CYP1B1 SELENOP DTNA SNED1 TNFRSF11B PPL TNC MOXD1 ITGA10 PRUNE2 MT1M PLCB4 CH25H TNFRSF21 TMEM100 NRN1 ENPP4 BICC1 CPM ST8SIA1 KRTAP1-1 SETBP1 WNT7B TACSTD2 ADAM12

Column: DataSheet_1.xlsx-Table_S2-Unnamed_1
Caption: and significantly higher levels of 46 genes compared to BM-MSCs ( Figure 1A ; **Table S1**)  Click here for additional data file
Genes (58): NFKBIE LRRN3 BIRC3 CXCL5 USP18 HDAC9 DRAM1 NFKB2 CXCL8 TNFAIP8 TNFAIP3 BCL2A1 ICAM1 RIGI IKBKE NFKBIA TNFRSF9 RELB CLDN1 JAM2 TNIP1 BID C3 MMP8 MGLL CXCL3 SLAMF8 IFI44L CTSS TEK NFKB1 BST2 IL1B TNFAIP2 IL6 SLC2A6 P3H2 CCL20 NFE2L3 IL1A SERPINB2 C1QTNF1 C1S CXCL2 CFLAR CXCL6 MSC TRAF1 MMP9 IL32 S100A3 CD83 CXCL1 OAS3 TNIP3 STYK1 TMEM132A RRAD

Column: DataSheet_1.xlsx-Table_S2-Unnamed_11
Caption: and significantly higher levels of 46 genes compared to BM-MSCs ( Figure 1A ; **Table S1**)  Click here for additional data file
Genes (12): MAP3K8 CD82 ST6GALNAC5 SLC7A7 INHBA CPM ELOVL2 CCR10 CCL7 IQCK GPRC5B LAMC2

Column: DataSheet_1.xlsx-Table_S2-Unnamed_21
Caption: and significantly higher levels of 46 genes compared to BM-MSCs ( Figure 1A ; **Table S1**)  Click here for additional data file
Genes (120): MX2 INHBA NKX3-1 OAS1 CASP1 HERC6 CFB GFRA1 BTN2A1 TFPI2 CCL5 IFIT1 FGF2 IFITM1 SAMD9 TRPA1 DDX60 IFIT2 SLC39A14 MMP13 CXCL10 LMO4 IFIT3 TNFSF10 HLA-B NRP2 PDLIM4 PANX1 CYP27B1 GCA TNFAIP6 ISG15 ADAMTS5 TMEM62 AMPD3 BMP2 MX1 ZC3HAV1 HLA-C IFI27 HLA-F KMO SLC15A3 DHX58 PTGS2 RTP4 ETS2 CD74 PPIF CSF2 IER3 KYNU RIPK2 RANGAP1 TAP2 IFNAR2 CNTNAP1 IFIH1 OAS2 BDKRB1 MTSS1 ETV7 OASL TYMP LMO2 SLC25A28 NLRP3 ESM1 INHBE IFI35 PTX3 NPAS2 NCALD GBP1 CCL2 G0S2 TLR2 MPZL1 SAMHD1 TAP1 FABP4 GATA6 EGFR PARP12 IRF7 MMP3 TLR1 IL15RA EDN1 IRF1 ISG20 EIF2AK2 RNF114 IFI6 RSAD2 C1R SP110 XAF1 TRAF3 LIF STAT4 KCNJ15 HERC5 PLSCR1 TP63 WWC1 VNN1 PLA2G4A APOL6 IFIT5 CXCL11 ATF3 STC2 VEGFC WTAP STAT1 TRIM14 UBE2L6 WARS1 GCH1

Column: DataSheet_1.xlsx-Table_S2-Unnamed_31
Caption: and significantly higher levels of 46 genes compared to BM-MSCs ( Figure 1A ; **Table S1**)  Click here for additional data file
Genes (6): COL14A1 MMP11 MAP2K6 SPRY1 RNF144A SSX2IP

Column: DataSheet_1.xlsx-Table_S2-Unnamed_41
Caption: and significantly higher levels of 46 genes compared to BM-MSCs ( Figure 1A ; **Table S1**)  Click here for additional data file
Genes (7): SLC14A1 MGAT5 ICAM4 CXCL12 TRIL RBP1 SLC12A8

Column: DataSheet_1.xlsx-Table_S2-Unnamed_51
Caption: and significantly higher levels of 46 genes compared to BM-MSCs ( Figure 1A ; **Table S1**)  Click here for additional data file
Genes (44): DDAH2 SCG2 CAND2 SNED1 MAFB ITGA6 JUP KRTAP1-1 MBP MEGF9 CARD10 CLMN FRY PPL DKK2 SDC1 IGFBP5 SELENOP WNT7B NT5DC2 COL21A1 CLU SETBP1 BMP4 SLC38A4 KBTBD11 ITGA7 BAALC PRUNE2 SDC2 TMEM100 TIAM1 ADA KCNN4 TSPAN9 TIMP3 ANKH STON1 MTCL1 TACSTD2 ID1 FNBP1L SALL2 KRT19

Column: DataSheet_1.xlsx-Table_S3-Unnamed_1
Caption: and significantly higher levels of 46 genes compared to BM-MSCs ( Figure 1A ; **Table S1**)  Click here for additional data file
Genes (13): CXCL1 BIRC3 C3 CXCL8 CXCL6 CTSS ICAM1 CXCL2 CXCL3 NFKBIA IL1B IL6 TNFAIP3

Column: DataSheet_1.xlsx-Table_S3-Unnamed_21
Caption: and significantly higher levels of 46 genes compared to BM-MSCs ( Figure 1A ; **Table S1**)  Click here for additional data file
Genes (10): PTGS2 CXCL5 CCN4 STAT4 MMP3 AMPD3 TFPI2 MMP8 BST2 IL1A

Column: DataSheet_1.xlsx-Table_S5-Unnamed_1
Caption: and significantly higher levels of 46 genes compared to BM-MSCs ( Figure 1A ; **Table S1**)  Click here for additional data file
Genes (73): HLA-E PSMB10 ZC3HAV1 IL15RA SECTM1 LAP3 CFB APOL1 ATF3 HLA-DMA WARS1 APOL2 CASP1 GBP2 IDO1 APOBEC3G UBE2L6 PLAAT4 PSMB9 PLSCR1 XAF1 USP18 TRIM21 TNFSF10 GCH1 IFIH1 CD40 GBP1 IRF1 BST2 IFI27 C1S BTN3A1 APOL3 TAP2 HLA-DRA RTP4 HLA-DMB ISG20 CLIC2 IFI35 TYMP CIITA STAT1 ETV7 BTN3A2 SP110 IFITM1 DDX60 ACSL5 SAMHD1 IFIT3 PSMB8 SLC12A7 TAP1 SLC2A5 HLA-F APOL6 C1R ICAM1 HLA-B FZD5 SOCS1 HLA-C CTSS IFI6 TNFRSF14 ITK OAS1 CD74 AIM2 JAK2 SLC15A3

Column: DataSheet_1.xlsx-Table_S5-Unnamed_11
Caption: and significantly higher levels of 46 genes compared to BM-MSCs ( Figure 1A ; **Table S1**)  Click here for additional data file
Genes (18): RIGI CXCL11 OAS3 TMEM140 VAMP5 LRRTM2 RIMS2 IFI44L IFIT5 PML CSF1 SERPING1 IRF9 TLR3 TAPBPL BTN3A3 CXCL12 IFI44

Column: DataSheet_1.xlsx-Table_S5-Unnamed_21
Caption: and significantly higher levels of 46 genes compared to BM-MSCs ( Figure 1A ; **Table S1**)  Click here for additional data file
Genes (16): ACKR4 CCNA1 OASL PIK3R3 ISG15 HLA-G PARP12 RSAD2 HLA-DQB1 HLA-DPA1 TLR2 TBX21 IL15 BATF3 MX1 HERC6
